Paper: PMC5352397
Gene lists read by software from the paper's tables and supplementary files (Rummagene). Names were converted to human gene symbols, whatever the organism studied; row order is not kept.

Column: oncotarget-08-8239.nxml--Gene_symbol
Caption: Livers from six chickens in each group were removed at 7, 14, and **2**  List of oligonucleotides used as primers in qRT-PCR analysisFASTNF-R1TRADDFADDTRAF2Casp-10Casp-9Casp-8Casp-3IKK (IKBIP)XIAPBCL-2β-actin
Genes (7): XIAP FAS FADD TRAF2 TRADD TNFRSF1A CASP8
